Paper: PMC11891339
Gene lists read by software from the paper's tables and supplementary files (Rummagene). Names were converted to human gene symbols, whatever the organism studied; row order is not kept.

Column: 41392_2024_Article_2112.nxml-Table_3-Therapeutic_target
Genes (5): CD274, E2F7, FLT3, GFM1, VEGFA

Column: 41392_2024_Article_2112.nxml-Table_4-Therapeutic_target
Genes (5): CD274, HDAC3, S100A4, SNCA, STAT3

Column: 41392_2024_Article_2112.nxml-Table_7-Target
Genes (11): ALAS1, APOC3, C5, DMD, HAO1, LDHA, PCSK9, SMN2, SOD1, TTR, VEGFA

Column: 41392_2024_Article_2112.nxml-Table_8-Unnamed_0
Genes (38): AGT, AR, ATXN2, C9orf72, CEP290, CFB, CLU, DGAT2, DMPK, DNM2, F11, FGFR4, FOXP3, GCGR, GHR, GRB2, HIF1A, HTT, IRF4, KLKB1, LPA, LRRK2, MAPT, NR3C1, PCSK9, PTPN1, RHO, SCN1A, SCN2A, SMAD7, SMN2, SNCA, SOD1, STAT3, STAT6, TMPRSS6, TTR, YAP1
